Paper: PMC5193355
Gene lists read by software from the paper's tables and supplementary files (Rummagene). Names were converted to human gene symbols, whatever the organism studied; row order is not kept.

Column: pone.0168946.s001.docx-0-Table_A_Detailed_information_on_the_reported_QTLs_containing_the_8_genes_for_the_high_and_low_groups_regarding_EBV_for_milk_protein_and_milk_fat_traits
Caption: their nearest QTL and significant SNPs were shown in Tables A and B in **S1 File**  This file contains the detailed information of QTL, significant SNPs and well-known pathways of 11 candidate genes.Table A. Detailed information on the reported QTL containing the 8 genes for the high and low groups regarding EBV for milk protein and fat traits. Table B. Detailed information of the nearest and most significant SNPs from previous GWASs and well-known pathways to the 11 genes between the high and low groups for milk protein and fat traits.(DOCX)  Click here for additional data file
Genes (8): CENPE, NFKB2, ACSBG2, MAP3K1, UGDH, FCGR2B, SLC30A2, TBC1D1
